Gene lists read by software from the paper's tables and supplementary files (Rummagene). Names were converted to human gene symbols, whatever the organism studied; row order is not kept.

Genes (33): JUN, H2AC6, H2AC19, CCL4, KLF2, ATF3, HSPA1A, BTG2, NFKBIZ, FOLR1, NFKBID, H1-3, SOCS3, FOS, DUSP1, RGS1, HSP90AA1, JUNB, FOSB, SERPINE1, H4C9, ECRG4, TXNIP, EGR1, CCL3, GEM, HSPA1B, JUND, H1-4, H1-2, ZFP36, RHOB, IER5
Column: 41593_2022_1022_MOESM24_ESM.xlsx-Sheet1-Gene_also_present_in_mouse_union_gene_list

Genes (36): H2BC21, H3C10, GLUL, ZFP36L1, HSPH1, GPR183, SRGN, HSPE1, SLC2A3, HMOX1, RHOB, H2AC19, HSPB1, GADD45B, UBC, H2AC6, H2BC18, HSPA1B, P4HA1, ZFP36, DNAJB1, H2BC11, RGS1, HSPA1A, BTG2, RGS16, H1-3, DDIT4, FOS, H2BC5, PPP1R15A, JUN, DUSP1, H2BC9, BCAS2, HSP90AA1
Column: 41593_2022_1022_MOESM24_ESM.xlsx-Sheet1-Unnamed_4; 41593_2022_1022_MOESM25_ESM.csv--Unnamed_0

Genes (24): PPP1R3C, JUN, ATF3, JUNB, DUSP1, SPARC, UBC, NR4A2, ID2, GFAP, DDIT4, ID3, HSPA1A, HSPB8, SFRP2, HSPA1B, IGFBP5, HSPB1, DCLK1, FOS, SLC38A1, HSP90AA1, CRYAB, NR4A1
Column: 41593_2022_1022_MOESM24_ESM.xlsx-Sheet1-; 41593_2022_1022_MOESM26_ESM.csv--Unnamed_0

Genes (29): PMP2, HSPA1B, VMP1, SPOCD1, HSPA1A, HLA-E, B2M, GBP2, CAMK2D, NPTX2, RDH10, VGF, HAP1, FOS, WARS1, S100A10, ZFP36, HSPB1, HLA-B, APOE, ZFP36L2, TIAM1, TNFRSF12A, GLUL, ELL2, IGFBP3, GAP43, GADD45B, RGS16
Column: 41593_2022_1022_MOESM24_ESM.xlsx-Sheet1-Unnamed_10

Genes (22): CHORDC1, TXNIP, ABCA6, PPM1K, LGR4, CRYAB, MYRIP, LRRC37A2, PDK4, ADARB2, CAV1, HSPH1, TCF7L2, SGCD, HSPA1B, TLE4, DNAJB1, HSPA1A, HSPB1, PRKX, HSP90AA1, HSP90AB1
Column: 41593_2022_1022_MOESM24_ESM.xlsx-Sheet1-Unnamed_13

Genes (30): TIMP1, NTRK2, HSPA1A, HSPA6, ZFP36L1, RASGEF1B, KIF26B, VGF, HSPB1, NPAS4, FOS, ATF3, FOSB, FOSL1, RGS12, SORBS2, LINGO1, ENC1, SORCS3, ITPRIP, DNAJB1, LBH, METRNL, EGR4, SERPINE2, NPTX2, ARC, INHBA, ACTB, SLC26A3
Column: 41593_2022_1022_MOESM24_ESM.xlsx-Sheet1-Unnamed_16

Genes (23): FXYD6, RTN3, PSAP, SERINC1, CALM1, PRNP, ATP1B1, ALDOA, ACTB, FTH1, ATP1A3, RTN1, PEBP1, HSP90AA1, HSP90AB1, PEG10, GAPDH, APP, CLU, PCSK1N, HSPA8, ITM2C, SCG2
Column: 41593_2022_1022_MOESM24_ESM.xlsx-Sheet1-Unnamed_19

Paper: PMC11645269
